Gene lists read by software from the paper's tables and supplementary files (Rummagene). Names were converted to human gene symbols, whatever the organism studied; row order is not kept.

Genes (10): SOX10, SIX1, ESPN, EYA1, MYO7A, PCDH15, POU4F3, MYO6, ACTG1, CDH23
Column: 439_2021_Article_2325.nxml--Gene
Caption: inner ear organoids with a similar spatiotemporal pattern to the native inner ear (Table **1**)  Summary of the available spatiotemporal expression data for deafness-related genes (column 1) in inner ear organoids (column 2) and the rodent inner ear (column 3)ACTG1CDH23DFNB12ESPNEYA1MYO6DFNB37MYO7ADFNA11DFNB2PCDH15DFNB23POU4F3SIX1DFNA23SOX10Waardenburg syndrome type 4C

Paper: PMC9035009
